Paper: PMC8347603
Source: Rummagene, which extracts columns of genes from supplementary tables. Genes are given as human symbols even where the study used another organism, and not in the table's order.

Column: ijms-22-08034.nxml--T_Gene_Names
Caption: iNPH (Figure 4D). For all these proteins, ROC curves and AUC values were calculated (**Table 3**)  AUC values for proteins with an opposite trend in iNPH and ADA1BGAFMALDOAAPLP1APLP2APOEAPOHAPPBTDC16orf89C6C8GCADM2CADM3CALRCBLN3CFDCFICGREF1CHGACHL1CLSTN1CLSTN3CNTFRCNTN1CPCRTAC1DAG1DKK3FAT2FCGBPFGAFGBFGGFSTL4GOLM1GPR37L1HABP2HPXIDSIGHA1IGHG1IGHG4IGHV3OR16-9IGKCIGKV3D-11ITIH1ITIH4LCATLRG1LRRC4BLY6HLYZMEGF8NEGR1NELL2NEO1NOVNPTX1NRCAMNRXN1NRXN2NRXN3OPCMLORM1ORM2PAMPCDH1PIK3IP1POMGNT1QPCTRELNSCG3SERPINA1SERPINA3SERPINI1SEZ6LSEZ6L2SIRPA;SIRPB1SLITRK1SPOCK1TIMP1VASNVGF
Genes (76): A1BG, AFM, ALDOA, APLP1, APLP2, APOE, APOH, APP, BTD, C16orf89, C6, C8G, CADM2, CADM3, CALR, CBLN3, CFD, CFI, CGREF1, CHGA, CHL1, CLSTN1, CLSTN3, CNTFR, CNTN1, CP, CRTAC1, DAG1, DKK3, FAT2, FCGBP, FGA, FGB, FGG, FSTL4, GOLM1, GPR37L1, HABP2, HPX, IDS, ITIH1, ITIH4, LCAT, LRG1, LRRC4B, LY6H, LYZ, MEGF8, NEGR1, NELL2, NEO1, NPTX1, NRCAM, NRXN1, NRXN2, NRXN3, OPCML, ORM1, ORM2, PAM, PCDH1, PIK3IP1, POMGNT1, QPCT, RELN, SCG3, SERPINA1, SERPINA3, SERPINI1, SEZ6L, SEZ6L2, SLITRK1, SPOCK1, TIMP1, VASN, VGF
